Gene lists read by software from the paper's tables and supplementary files (Rummagene). Names were converted to human gene symbols, whatever the organism studied; row order is not kept.

Genes (6): TF, NAMPT, CFTR, ADK, PPP1R3A, EDAR
Column: molecules-27-03864.nxml--Unnamed_0

Paper: PMC9229108
